Source: Rummagene, which extracts columns of genes from supplementary tables. Genes are given as human symbols even where the study used another organism, and not in the table's order.

Genes (24): APP, AR, CASP3, CASP8, CCND1, CYP1A1, EGFR, ESR1, FOS, HSP90AA1, IL6, MAPK8, MT-CO2, MYC, NCOA1, NFKB1, NR3C1, PPARA, PPARG, RB1, RELA, RXRA, TNF, VEGFA
Column: ECAM2020-8325076.nxml--Gene_symbol
Caption: with other proteins, suggesting their crucial roles in the development and progression of CRC. **Table 3**  The major targets of the CHs in the treatment of CRCAkt1HSP90AA1RELARXRATNFNCOA1ESR1NR3C1NFKB1EGFRMAPK8FOSIL6CCND1CYP1A1RB1MYCARCASP8CASP3APPMT-CO2PPARGVEGFAPPARA

Paper: PMC7641702
